Gene lists read by software from the paper's tables and supplementary files (Rummagene). Names were converted to human gene symbols, whatever the organism studied; row order is not kept.

Genes (24): PPIH, CHAMP1, U2AF2, ATP6AP2, CYCS, PARPBP, VOPP1, CCNG1, CISH, DMXL2, INSL6, CSTA, WLS, CABP2, RPL27, PPM1A, ABL2, TINAGL1, PPT2, PNPLA7, CCND3, FGF1, MANEAL, F2R
Column: supp_jem.20130736_JEM_20130736_TableS2.xlsx-sig6nolsc_txt-Unnamed_197
Caption: Supplemental Material

Genes (27): CD151, TIGD6, INPP4B, PPM1B, FGF18, CACHD1, LCP1, EDN1, KLF2, PPP1R14B, TMOD2, F2RL1, CLCF1, DNA2, PGAP4, CD36, ERG28, CYP2U1, UBE2D2, GPRC5B, YPEL3, CST2, KCNH2, PARP8, CD74, DLAT, RPL4
Column: supp_jem.20130736_JEM_20130736_TableS2.xlsx-sig6nolsc_txt-Unnamed_198
Caption: Supplemental Material

Genes (27): SLITRK6, MIS18BP1, USP5, SOAT1, LCP2, HMG20A, DYSF, CACNA1A, PPRC1, PPP3CA, CD63, RPL7A, ZEB2, CD4, LGALS8, RIN2, F3, EFHD2, KDM2B, CYP51A1, MIA2, DNAH11, PUM3, FHL1, E2F7, NIBAN2, CLCN3
Column: supp_jem.20130736_JEM_20130736_TableS2.xlsx-sig6nolsc_txt-Unnamed_199
Caption: Supplemental Material

Genes (29): TPD52, SLC66A2, FHL2, SREK1, CLIP1, CACNA1G, EGLN3, RNF138, CD81, EFCAB11, DNAJA1, CA12, USP7, INSR, FADS1, LGALS1, PPP3CB, PGAP1, CD63, LMO2, SCAMP5, MYBBP1A, PRNP, CTNND2, CYYR1, CDCA3, ZBTB20, RPL9, PSME3
Column: supp_jem.20130736_JEM_20130736_TableS2.xlsx-sig6nolsc_txt-Unnamed_200
Caption: Supplemental Material

Genes (28): VCL, TLR5, DNAJB1, FKBP14, CAB39, EHD4, ATP6V0C, RPLP0, GK, PAWR, PTGES2, PLEKHG2, SETD3, CACNA1I, PPP3CC, ISOC1, FADS3, CD9, CD82, NCF2, MAP3K1, IL17RA, CTSD, GSTA4, PKN3, PPP3CA, RRP1, CLK1
Column: supp_jem.20130736_JEM_20130736_TableS2.xlsx-sig6nolsc_txt-Unnamed_201
Caption: Supplemental Material

Genes (26): CD9, XRCC6, PTPN14, SPAG8, S100A6, LRRFIP2, CACNG7, CDC14B, RPLP1, CD55, CIBAR1, CD38, TCF7L2, CABP2, FKBP2, RIOX1, ACSS2, POFUT4, CLK3, SINHCAF, SBF2, PARP3, EHF, PPP3R1, DNAJB4, MRPL36
Column: supp_jem.20130736_JEM_20130736_TableS2.xlsx-sig6nolsc_txt-Unnamed_202
Caption: Supplemental Material

Genes (27): DNAJB11, MIDEAS, CDC25B, LST1, GNE, CYB5R3, MAP3K8, CALM1, DNAJB6, FARSA, PUS1, PPP3R2, VCAN, RPLP2, CHML, TAF4B, LMO2, EHMT2, SLC2A14, PLAUR, DARS1, CALML5, CDC14B, YARS1, CLN3, CCDC112, EGLN3
Column: supp_jem.20130736_JEM_20130736_TableS2.xlsx-sig6nolsc_txt-Unnamed_203
Caption: Supplemental Material

Genes (23): CMTM6, CYP24A1, REEP5, CDC42BPA, RPS11, FAS, PPP5C, PDLIM1, MGST2, CAMK1D, CALM2, SAXO6, DCUN1D2, EIF2AK3, SLC2A3, TXNDC16, DNAJB9, CDC25B, FHL1, LUC7L2, ZFP36L1, CALR, BBOF1
Column: supp_jem.20130736_JEM_20130736_TableS2.xlsx-sig6nolsc_txt-Unnamed_204
Caption: Supplemental Material

Genes (22): DNAJC3, ELF3, SLC25A47, RPS16, CALR, DDR2, DPEP2, SLC35D1, FGD2, PWP2, CDK11A, CYP2C9, PRKACA, ZNF3, FOXN2, LYL1, AHNAK, LDLR, CMTM8, CAMK1, DGKQ, CDC42BPB
Column: supp_jem.20130736_JEM_20130736_TableS2.xlsx-sig6nolsc_txt-Unnamed_205
Caption: Supplemental Material

Genes (25): NCOR2, ALDH18A1, EMP2, ZYX, NAPSA, PRKACB, CAMK2B, CALU, FKBP2, MS4A6A, MAP3K1, CYP4F12, TAF1D, ZNF667, DDX10, TPPP2, CNOT6L, CDC37, CEP135, RPS5, DNAJC6, CDCA4, SIGLEC1, MMP14, FBXO31
Column: supp_jem.20130736_JEM_20130736_TableS2.xlsx-sig6nolsc_txt-Unnamed_206
Caption: Supplemental Material

Genes (23): UBAP2, RPSA, QTRT1, PIAS1, DOK2, AUH, ASAP1, SNRNP25, ENAH, AGT, PRKACG, CAMK2N1, MAP3K3, CCDC78, DDX11, DONSON, FEZ1, CDC42BPA, COL4A1, CDK10, DMXL2, ACOX1, CAMK2D
Column: supp_jem.20130736_JEM_20130736_TableS2.xlsx-sig6nolsc_txt-Unnamed_207
Caption: Supplemental Material

Genes (24): ENO1, DDX18, DR1, ZDHHC23, CDIP1, EXOSC8, ALDH2, WDR20, CDC42BPB, MAGED1, CDCP1, DCUN1D2, RRS1, CDK2, COL4A2, FEZ2, RNASE4, MARVELD2, CAMP, CAMTA1, PRKCA, ADGRF1, MAP7D1, ADGRE1
Column: supp_jem.20130736_JEM_20130736_TableS2.xlsx-sig6nolsc_txt-Unnamed_208
Caption: Supplemental Material

Genes (25): S100A10, RCAN1, FCN1, ENPP5, CAMSAP2, SMC2, CDK2AP2, PHLDA1, IL6ST, DDX4, MAST3, SLC6A15, KAT6B, PRKCB, PXYLP1, SPATA33, PCP4L1, NXN, FGA, CAPS, NPL, DDX20, COL5A1, CDH20, RANGRF
Column: supp_jem.20130736_JEM_20130736_TableS2.xlsx-sig6nolsc_txt-Unnamed_209
Caption: Supplemental Material

Genes (26): WIPI2, CANT1, RBM14, DDX21, ENTPD1, FGL2, PIGN, FGB, PHLDA1, CARD14, DSP, STAU2, IFI27, CDK9, DDX54, ATP5MC1, CDK6, GOLGA2, MDM2, CDK2AP2, ENTPD5, COMMD1, SAA4, WBP1, GID4, PRKCG
Column: supp_jem.20130736_JEM_20130736_TableS2.xlsx-sig6nolsc_txt-Unnamed_210
Caption: Supplemental Material

Genes (25): CDKN2D, CANX, FLI1, RALBP1, DTL, SSX2IP, EPB41L4B, PRKX, CACNA2D3, IL17RB, AIMP1, DDX56, DDX27, COMT, TPGS2, MBOAT1, EIF5A2, FGFR3, PHLDA1, ANGEL1, CARD8, NLRP3, CDKN2C, RFC4, MEF2C
Column: supp_jem.20130736_JEM_20130736_TableS2.xlsx-sig6nolsc_txt-Unnamed_211
Caption: Supplemental Material

Genes (25): TMEM200B, TNFRSF12A, CTSW, CAPN2, DDX31, TMEM62, LIMA1, PHF1, MEIS1, RPL14, CORO1A, SELP, CDKN2D, NAGK, DUSP4, CDCA4, USP18, NOL11, TGFBI, CDKN3, ZWILCH, FGG, DEFB1, KNL1, TIMM21
Column: supp_jem.20130736_JEM_20130736_TableS2.xlsx-sig6nolsc_txt-Unnamed_212
Caption: Supplemental Material

Genes (25): SERGEF, SET, FHL2, DDX49, RRS1, DYNC1LI2, CD36, CAV2, CDS1, CAPZA1, COX7A2L, MRTFA, CDCP1, CCL4, CBARP, EPSTI1, PTPN5, RABEP1, AGL, CDT1, MYNN, INSR, ASS1, SESN1, ARHGAP8
Column: supp_jem.20130736_JEM_20130736_TableS2.xlsx-sig6nolsc_txt-Unnamed_213
Caption: Supplemental Material

Genes (22): CREBBP, C1GALT1, CBX1, FHOD1, SF3B3, CREB3, PALMD, CDYL, GABBR2, PAQR7, CDS2, RPL41, DHODH, DYNLL1, SAP30, FCHO2, PTPN7, DDX51, CAPZB, TTC8, ERO1A, VENTX
Column: supp_jem.20130736_JEM_20130736_TableS2.xlsx-sig6nolsc_txt-Unnamed_214
Caption: Supplemental Material

Genes (24): SFPQ, PLD1, AQP9, CEACAM5, FJX1, SCARB1, CC2D1A, OCRL, CARS1, CCDC22, DESI2, GYPE, HSD17B14, SSH3, ESRRA, CREBBP, FLOT1, CDYL, DZIP3, EGLN3, DDX55, MTDH, NCAPG2, PTPRR
Column: supp_jem.20130736_JEM_20130736_TableS2.xlsx-sig6nolsc_txt-Unnamed_215
Caption: Supplemental Material

Genes (24): CRIM1, RACGAP1, CCDC27, SRSF1, CALCRL, PITHD1, CEACAM6, CASP4, EPS8L1, SDAD1, ZNF84, MPZL2, DHX30, FKBP14, HACE1, E2F1, DDX56, BPI, RAC1, FMNL1, SEMA4C, MXD4, POLH, CEACAM1
Column: supp_jem.20130736_JEM_20130736_TableS2.xlsx-sig6nolsc_txt-Unnamed_216
Caption: Supplemental Material

Genes (22): MYADM, CEBPA, DROSHA, EXOC4, FLII, E2F2, TRIP13, ST6GALNAC4, CCDC28B, RBL2, CAV2, CRISPLD1, SFTPA1, CEACAM5, CKAP4, DHX37, RAC2, DEAF1, FN1, FOXQ1, PHACTR4, SNAP47
Column: supp_jem.20130736_JEM_20130736_TableS2.xlsx-sig6nolsc_txt-Unnamed_217
Caption: Supplemental Material

Genes (23): MYLIP, CBFB, CRLF3, FLRT3, SMG7, TSLP, RAC3, E2F5, LYPD6, F11R, SMCO4, CEACAM6, ECSIT, GSTM1, DENND1A, CCDC9, CLTC, FRMD6, APOBEC3G, SCO2, SKI, CPT1A, CENPB
Column: supp_jem.20130736_JEM_20130736_TableS2.xlsx-sig6nolsc_txt-Unnamed_218
Caption: Supplemental Material

Genes (23): GPR27, CEACAM7, MTREX, FNDC3B, DDIT4, E2F8, DEPTOR, ARPC3, F2RL1, ZNG1A, ADAP1, SLC16A1, ECHS1, DIRAS1, DSE, CCKAR, RAF1, COL4A2, OTOS, MTMR2, MYLK, EXO5, GLTP
Column: supp_jem.20130736_JEM_20130736_TableS2.xlsx-sig6nolsc_txt-Unnamed_219
Caption: Supplemental Material

Genes (23): EBI3, RAP1A, SLC16A1, EHBP1, MBOAT2, CCL22, ELP5, RGS10, CRYBB3, TLCD1, NPL, C1orf21, VPREB3, FOXJ2, CCL20, MYO1G, SLC19A1, GRHL2, FABP5, AGAP1, TMEM37, FKBP15, CEBPA
Column: supp_jem.20130736_JEM_20130736_TableS2.xlsx-sig6nolsc_txt-Unnamed_220
Caption: Supplemental Material

Genes (20): NAGA, CRYZL1, SLC24A3, DFFA, SHANK3, RAP1B, CCNA1, UBALD1, IFNGR2, CFL1, FRMD4A, SLC1A1, NIBAN1, IL1R1, ECT2, CENPB, CCL24, HPSE, ENAH, XPO7
Column: supp_jem.20130736_JEM_20130736_TableS2.xlsx-sig6nolsc_txt-Unnamed_221
Caption: Supplemental Material

Genes (23): E2F7, PEA15, RAPGEF2, CSAD, GMFB, CCL7, GRAMD2B, TNFSF14, NDEL1, DGAT2, EFHC1, SMARCA1, VNN1, CCNI, ZDHHC14, FAM20B, ARAP1, SLC7A5, FSD1, CLCF1, IFT25, CHAC1, SLC25A3
Column: supp_jem.20130736_JEM_20130736_TableS2.xlsx-sig6nolsc_txt-Unnamed_222
Caption: Supplemental Material

Genes (20): MEGF9, RSAD2, CSNK1D, SLC25A4, CCNJ, CD47, GLTP, ANKRD36B, AGAP1, RASA1, FYN, HSPA4L, CHFR, NFKB1, CLEC10A, TEX35, RUNX2, FAM3B, CCNL1, DHDDS
Column: supp_jem.20130736_JEM_20130736_TableS2.xlsx-sig6nolsc_txt-Unnamed_223
Caption: Supplemental Material

Genes (17): ISG15, RASA2, DHODH, SLC25A6, SMPD3, CHAC1, SMC4, KIF2A, RAB21, CD72, ZBED2, FAM3C, BROX, CHKA, CCR1, NR5A1, CCT2
Column: supp_jem.20130736_JEM_20130736_TableS2.xlsx-sig6nolsc_txt-Unnamed_224
Caption: Supplemental Material

Genes (21): RASGRF1, CCT3, EIF4EBP2, PTGER4, CCR10, ADAMTS5, HENMT1, NRK, TGS1, WARS1, SRM, CHD3, CYRIB, USP24, SLC39A14, SAR1B, CIZ1, MX1, DHX30, ATAD2, IFI6
Column: supp_jem.20130736_JEM_20130736_TableS2.xlsx-sig6nolsc_txt-Unnamed_225
Caption: Supplemental Material

Genes (24): ST6GAL1, SLC33A1, CEP295, CTNNB1, RASGRF2, NKAIN1, LRAT, SLC4A3, MTURN, CDKN1C, CD2AP, DHX33, PACC1, SLC12A7, ARAP2, DLG3, OPRL1, GADD45A, CKAP4, CCT5, CHFR, CCR6, ZNRD2, AP1S2
Column: supp_jem.20130736_JEM_20130736_TableS2.xlsx-sig6nolsc_txt-Unnamed_226
Caption: Supplemental Material

Genes (24): ELP3, CENPE, TGFB2, PTGER3, CTSF, SLC27A6, CCT7, UTP4, GALNT1, DHX37, WDFY3, CSGALNACT1, TNFAIP1, CROT, SLC7A5, CD14, RMDN3, CKLF, OSBPL9, DLL4, CCSAP, RTN4R, ARMCX2, RASGRP1
Column: supp_jem.20130736_JEM_20130736_TableS2.xlsx-sig6nolsc_txt-Unnamed_227
Caption: Supplemental Material

Genes (22): P2RX1, F11R, CLCA2, DHX57, DMRT3, CHKA, CIAO2A, TP53TG5, SMC2, RASGRP2, CD151, AQP9, BMAL2, MAP1LC3B, EXOG, SNRPB, CASP12, CTSL, SPCS3, RAP1GAP2, TFPI, FRYL
Column: supp_jem.20130736_JEM_20130736_TableS2.xlsx-sig6nolsc_txt-Unnamed_228
Caption: Supplemental Material

Genes (21): DHX29, ESCO2, TFRC, GID8, SNRPD1, RASGRP3, GPR137B, TRIB1, CCDC85B, CEP78, CHPF, FRMD6, CTSS, ASF1A, CD164, CD300A, PADI4, FBXO6, DNAJC12, CLCF1, GART
Column: supp_jem.20130736_JEM_20130736_TableS2.xlsx-sig6nolsc_txt-Unnamed_229
Caption: Supplemental Material

Genes (23): CTSW, SOD2, ANGPTL4, DKC1, TLE2, GATA2, PIM1, MSH2, RASGRP4, CD274, NOL4L, ANKRD46, DNM1, MTMR9, FCAMR, UGT8, CLDN1, POLR3K, CHRNE, CD44, SLC15A3, ESPL1, THOP1
Column: supp_jem.20130736_JEM_20130736_TableS2.xlsx-sig6nolsc_txt-Unnamed_230
Caption: Supplemental Material

Genes (22): CIB1, CD44, DDRGK1, ACAA2, PBX2, EXO1, CD6, DOK1, SIX5, GTPBP2, PTPN2, FDFT1, TIMELESS, CELF2, CTSZ, CLDN4, ARHGEF3, RCBTB1, UTRN, RPS6KA1, SORD, GBP1
Column: supp_jem.20130736_JEM_20130736_TableS2.xlsx-sig6nolsc_txt-Unnamed_231
Caption: Supplemental Material

Genes (24): TIMM10, ABHD12, CUX1, PPIL2, RPS6KA2, CLDN9, MGAT1, CD59, OSBPL9, DOK6, FDPS, EXOSC9, CD7, SP2, DST, TRAF3IP2, GCHFR, NUDCD2, TLE2, COL16A1, CIC, JPH1, ULBP2, PBX3
Column: supp_jem.20130736_JEM_20130736_TableS2.xlsx-sig6nolsc_txt-Unnamed_232
Caption: Supplemental Material

Genes (24): CD80, CXXC5, FN1, MSMO1, EZH2, TIMM13, SSB, CD63, CENPC, PBXIP1, DXO, GABARAPL1, GDF3, CLMN, CCDC171, SPRY4, GKAP1, RPS6KA3, STBD1, CD99L2, RAB5IF, IFNGR1, FER, CIZ1
Column: supp_jem.20130736_JEM_20130736_TableS2.xlsx-sig6nolsc_txt-Unnamed_233
Caption: Supplemental Material

Genes (25): TOMM40, FGFR1OP2, H3C11, GLDC, KAT2B, ERLIN1, CYB5A, TIMM50, CLN3, DPPA4, CD84, FLT3, ZNF367, FADD, GDF15, CD68, EPB41L3, CKB, SMCO4, RPS6KA4, ADISSP, SSRP1, IGDCC4, ICAM1, JAKMIP2
Column: supp_jem.20130736_JEM_20130736_TableS2.xlsx-sig6nolsc_txt-Unnamed_234
Caption: Supplemental Material

Genes (22): TMT1A, SMAD1, FNBP1, RPS6KA5, CKS2, PCP4L1, RPIA, HOXA10, CD79B, CD8B, GLRX, CKMT1B, CLPTM1, ELK3, CKS1B, STIP1, PDSS1, ARHGEF10L, EDEM2, CENPF, SINHCAF, DRD1
Column: supp_jem.20130736_JEM_20130736_TableS2.xlsx-sig6nolsc_txt-Unnamed_235
Caption: Supplemental Material

Genes (23): DVL3, PIMREG, CD80, CACNB2, CD99L2, SBK1, FNDC3A, DLX2, KDM7A, CEPT1, RPS6KA6, GM2A, CD48, DUSP16, CLTA, TRAP1, PTGS1, PDE1B, SULT1E1, CLCA2, TPPP, ISM1, AHI1
Column: supp_jem.20130736_JEM_20130736_TableS2.xlsx-sig6nolsc_txt-Unnamed_236
Caption: Supplemental Material

Genes (22): SIRT3, DNAJA3, PDE3A, SLC2A3, CD82, SYP, SMIM43, CLCF1, CDAN1, UBE2A, DIP2A, CLTB, CYP2S1, EAF2, RUMY1, GNG11, TRIM37, FNDC3B, GMNN, PTPRE, TUBA8, RRAS
Column: supp_jem.20130736_JEM_20130736_TableS2.xlsx-sig6nolsc_txt-Unnamed_237
Caption: Supplemental Material

Genes (21): DNAJA4, KDSR, MIS18A, EXTL3, CISH, TACR1, GNAI1, SLC16A6, TXNL1, ERP29, TNS4, CLDN3, RRAS2, PDLIM2, CDC42, CNN2, MFGE8, FANCA, ANKS1B, ZEB2, RFC4
Column: supp_jem.20130736_JEM_20130736_TableS2.xlsx-sig6nolsc_txt-Unnamed_238
Caption: Supplemental Material

Genes (22): ITPRID2, DERL2, DOP1B, CDK11A, CYP7B1, SOS1, L1TD1, NRK, SYTL1, PELI1, FYCO1, FANCD2, HPSE, CDH15, FLT1, ALG6, GNAL, TAF1, CLDN4, GLRX3, DNAJB1, COBLL1
Column: supp_jem.20130736_JEM_20130736_TableS2.xlsx-sig6nolsc_txt-Unnamed_239
Caption: Supplemental Material

Genes (21): COCH, SOS2, CDC42, GNE, SESN2, FANCG, ANGPT1, WNT5A, IL2RG, PARP12, ISG15, CDH22, MTERF3, TF, PHF19, TMEM135, SMIM11, FNBP1, STEAP4, DNAJC11, CLN3
Column: supp_jem.20130736_JEM_20130736_TableS2.xlsx-sig6nolsc_txt-Unnamed_240
Caption: Supplemental Material

Genes (24): GPR162, FBXL20, EHD2, CDH23, SRF, CLCN3, YBEY, GSTM1, PHIP, GAB1, PLXND1, CENPO, LYAR, BRI3BP, TFAM, CDC42BPG, CLN6, ID2, SERPINB9, SLC4A4, UROS, COG5, DNPEP, SESN2
Column: supp_jem.20130736_JEM_20130736_TableS2.xlsx-sig6nolsc_txt-Unnamed_241
Caption: Supplemental Material

Genes (25): EHMT2, ZNF26, CDC42EP1, FTL, ENG, FEM1B, DPH2, RAVER2, COL3A1, PRIM1, STK3, TFDP1, PIGX, LIN9, EVA1C, USP24, PHKA1, CDK2AP2, GAB2, SMARCD3, BPNT1, CLPTM1, PARP9, GABBR2, NFKBIZ
Column: supp_jem.20130736_JEM_20130736_TableS2.xlsx-sig6nolsc_txt-Unnamed_242
Caption: Supplemental Material

Genes (20): CDKN1A, AGK, GPRC5B, AKTIP, C21orf91, COL5A2, UXT, GABPB2, CLSTN1, HMGA1, PHYH, FEN1, DPH5, CDC42EP2, TFRC, ARAP3, PNPLA8, ENPP3, STK4, SMURF2
Column: supp_jem.20130736_JEM_20130736_TableS2.xlsx-sig6nolsc_txt-Unnamed_243
Caption: Supplemental Material

Genes (24): RAB2B, RNF125, PIK3C2A, FUCA1, TMEM43, MMP2, CENPM, TP53, CDCP1, GADD45A, FGA, SLC41A1, ENPP7, ANGPTL4, GRAMD2B, CDKN1C, WDR36, STMN1, ADGRG1, GPAM, DPM2, SH2B3, CLTB, COL9A2
Column: supp_jem.20130736_JEM_20130736_TableS2.xlsx-sig6nolsc_txt-Unnamed_244
Caption: Supplemental Material

Genes (23): FLAD1, GADD45B, CLU, HIP1R, TST, TMEM184B, HTRA2, PLXDC2, FBN2, SLC19A2, CD274, COPS7B, FUNDC1, ENTPD2, GRB10, CDH1, CDKN2D, PRPF39, TIA1, WDR4, ANKRD18B, TAOK1, DPP7
Column: supp_jem.20130736_JEM_20130736_TableS2.xlsx-sig6nolsc_txt-Unnamed_245
Caption: Supplemental Material

Genes (24): GRK6, CEACAM4, PITPNM1, DLL1, CORO1A, RNF13, DNAJC12, CYTIP, SLC25A24, EPB41L1, GKAP1, PGLS, BUB3, TAOK2, CDH23, KIAA0930, STAU2, TXN, SRSF10, GADD45G, DPPA4, ZDHHC14, CNOT8, HNMT
Column: supp_jem.20130736_JEM_20130736_TableS2.xlsx-sig6nolsc_txt-Unnamed_246
Caption: Supplemental Material

Genes (23): DIS3L, ZNF106, GPAT3, TUBGCP5, HPSE, AP2A2, TAOK3, JMJD1C, CORO1B, CDH4, PLAGL2, DRG1, GTF2B, FZD6, CNTNAP2, GAL, TXNRD1, LSM5, CD52, ADAP1, GCNT4, EPHA7, BET1
Column: supp_jem.20130736_JEM_20130736_TableS2.xlsx-sig6nolsc_txt-Unnamed_247
Caption: Supplemental Material

Genes (23): ETFB, COBL, UBE2D1, ACAP1, PYGL, PLCG2, HIBCH, PTPN18, RAPH1, G3BP1, UTP20, DAB2IP, EPHB6, RASEF, H3-3B, RETREG2, CENPQ, UBE2S, CORO7, TGFB1, TSC22D1, CDKN1A, GALNT3
Column: supp_jem.20130736_JEM_20130736_TableS2.xlsx-sig6nolsc_txt-Unnamed_248
Caption: Supplemental Material

Genes (23): TPK1, DUS1L, KIF23, ZNF568, PARP16, HADH, LRRC8B, FBXW10B, COBLL1, REEP1, ARAP1, METTL21A, DAG1, PLD3, PATJ, SNX16, COX8A, G6PD, ALOX5AP, UBE3C, RAPH1, EPN1, TGFB2
Column: supp_jem.20130736_JEM_20130736_TableS2.xlsx-sig6nolsc_txt-Unnamed_249
Caption: Supplemental Material

Genes (23): CNPPD1, CDRT4, TBX3, TGFB3, STAT4, DAPP1, HEG1, COL6A2, DUS2, GABARAPL1, AGAP2, GBP1, SPI1, LMAN1, HBEGF, ATAD2, INTS11, TSPAN3, PLEKHA2, UMPS, CCDC88A, B9D1, CRYZ
Column: supp_jem.20130736_JEM_20130736_TableS2.xlsx-sig6nolsc_txt-Unnamed_250
Caption: Supplemental Material

Genes (21): POSTN, SERTAD2, GAK, CDSN, ESM1, CD68, CPSF4, ITPRIP, DBNDD2, TRPC6, TGFBR1, CES1, TLR4, EFCAB12, DUS3L, COMT, GBP2, USP8, B4GALT6, MS4A3, TRIM52
Column: supp_jem.20130736_JEM_20130736_TableS2.xlsx-sig6nolsc_txt-Unnamed_251
Caption: Supplemental Material

Genes (23): VDAC1, DCUN1D1, TRIP11, GALK2, TGFBR2, RCBTB2, CFC1, DUSP2, CERS5, PDLIM2, CRABP1, RECQL, CDYL, NREP, COPA, SLC16A10, HEG1, ESR1, GCNT1, B3GNT5, SYNE2, CIBAR1, PPFIBP2
Column: supp_jem.20130736_JEM_20130736_TableS2.xlsx-sig6nolsc_txt-Unnamed_252
Caption: Supplemental Material

Genes (22): COPE, N4BP2L1, VRK2, CRAT, KCTD9, ESR2, DYRK2, HERC5, MAGEH1, GALNT10, DUSP23, REEP5, TNF, GLCCI1, GEM, SORL1, CEACAM1, PPP2R5C, SDSL, SECTM1, SLC35G1, DDX17
Column: supp_jem.20130736_JEM_20130736_TableS2.xlsx-sig6nolsc_txt-Unnamed_253
Caption: Supplemental Material

Genes (20): IL1R1, DYRK4, PAIP2B, KCTD6, HERC6, COPZ2, PPP3CA, BLTP3A, STBD1, CREB3L1, DDX4, GALNT7, CEBPB, CSNK1E, FUBP1, DAPP1, SMG5, TNFRSF1A, TCIRG1, CD96
Column: supp_jem.20130736_JEM_20130736_TableS2.xlsx-sig6nolsc_txt-Unnamed_254
Caption: Supplemental Material

Genes (21): CREB3L2, DDX5, ATP10A, ITGA6, AMDHD2, GFOD1, ARRB2, TP53, C6orf136, RPS6, CORO1B, VANGL2, EXOSC4, CDC37L1, PTGS1, IQGAP2, HEXIM1, CES2, DZIP1, GAPDH, ZFAND5
Column: supp_jem.20130736_JEM_20130736_TableS2.xlsx-sig6nolsc_txt-Unnamed_255
Caption: Supplemental Material

Genes (20): SHROOM1, CGAS, GATAD2A, CELA1, CASP2, GFPT1, SMPD2, TRAF2, F10, PTK2B, CORO7, CRISPLD2, SMTNL1, DENND2D, HINT1, RAD51AP1, EBNA1BP2, TRMT6, CTSW, MAK16
Column: supp_jem.20130736_JEM_20130736_TableS2.xlsx-sig6nolsc_txt-Unnamed_256
Caption: Supplemental Material

Genes (22): CRLF1, HLA-B, PLCB2, ACADM, PTPN18, CHCHD5, FAXC, GBA1, EBPL, HERC2, CDYL, COX8A, TRAF6, PPT1, EPHX4, NIP7, GRAMD1A, TTC8, F11, GJA1, DEXI, ULK2
Column: supp_jem.20130736_JEM_20130736_TableS2.xlsx-sig6nolsc_txt-Unnamed_257
Caption: Supplemental Material

Genes (20): CALHM6, LSM5, SLC25A39, CRABP1, GLRX, HLA-C, FOXN3, AGO4, EDNRA, DGKA, PCMTD2, FRMD4B, PTPN22, GCH1, TRIM7, GLTP, MAP3K20, RLF, TRPS1, FABP3
Column: supp_jem.20130736_JEM_20130736_TableS2.xlsx-sig6nolsc_txt-Unnamed_258
Caption: Supplemental Material

Genes (21): HLA-E, CREB3L1, GRN, GNA12, EDDM3A, EEF1A2, DKKL1, VCAN, ADRB2, GDPD1, BTG3, SMTNL1, DCPH1, TBXA2R, PTPRC, ZFHX3, THUMPD1, DGKG, MXD1, CDC20B, CHMP6
Column: supp_jem.20130736_JEM_20130736_TableS2.xlsx-sig6nolsc_txt-Unnamed_259
Caption: Supplemental Material

Genes (20): IFI27L2, EEF1E1, DGUOK, PTPRE, GNAT1, STT3A, CST3, CREB3L2, HLA-G, TRIM68, CD180, CHST11, BMAL2, GPR137B, GHITM, CHIC2, TES, BBX, CHPF, KISS1R
Column: supp_jem.20130736_JEM_20130736_TableS2.xlsx-sig6nolsc_txt-Unnamed_260
Caption: Supplemental Material

Genes (18): CYRIA, TMEM87A, GORASP2, DHRS2, PRDM5, CHPF, TSPYL2, CHRD, PRICKLE4, PARP14, CRELD1, GIPC1, THAP12, EEF2, MBOAT2, MNX1, SLC12A5, HELLS
Column: supp_jem.20130736_JEM_20130736_TableS2.xlsx-sig6nolsc_txt-Unnamed_261
Caption: Supplemental Material

Genes (17): CHRNE, CTF1, PTPN18, RSBN1, GTF3C6, HMGN4, SINHCAF, GSTK1, ANKRD18A, CREM, CHRM3, RAB3D, PKN2, EEF2K, GOT1, GIPC2, RECK
Column: supp_jem.20130736_JEM_20130736_TableS2.xlsx-sig6nolsc_txt-Unnamed_262
Caption: Supplemental Material

Genes (21): HOMER3, PER1, LRIG3, DKKL1, DENND4C, CHST1, TRMT13, RAB4B, ADGRG1, GABBR2, CHST13, CTNNA1, MTFR1, GLO1, FAM184A, B2M, LSM14B, SOX6, NPC2, EGR1, CRH
Column: supp_jem.20130736_JEM_20130736_TableS2.xlsx-sig6nolsc_txt-Unnamed_263
Caption: Supplemental Material

Genes (17): GRAMD2B, IRAK3, CIB3, ARHGAP8, ITGA4, RAB29, EIF2AK1, GMFB, TMEM71, CRIP1, CYP2R1, DLG1, CHST11, HOXA5, FAM78A, MCM9, CTNNBIP1
Column: supp_jem.20130736_JEM_20130736_TableS2.xlsx-sig6nolsc_txt-Unnamed_264
Caption: Supplemental Material

Genes (19): CRLF1, EIF2B3, NLRP3, PLXND1, NPR2, NEK3, ELOVL7, NUSAP1, HPGD, DMTF1, RAP1GDS1, GMPR, CTNND1, GRPEL1, CIITA, SERPINI1, LRATD1, SAYSD1, NAGA
Column: supp_jem.20130736_JEM_20130736_TableS2.xlsx-sig6nolsc_txt-Unnamed_265
Caption: Supplemental Material

Genes (21): CIB1, CRTC3, DNAJC1, MEF2A, MICAL1, CITED2, GNAI2, SIN3B, CAPZA1, MCUR1, FAM9C, SEZ6L, FOXM1, ZNF117, EIF2B5, GTF2B, RASL11B, PBXIP1, CUL5, SDHAF3, DACT1
Column: supp_jem.20130736_JEM_20130736_TableS2.xlsx-sig6nolsc_txt-Unnamed_266
Caption: Supplemental Material

Genes (20): ZNF23, CSPG5, NDUFB7, EGR1, GTF3C4, LAIR2, CIZ1, CILP2, CUX1, GNB1, CUTA, EIF2S1, SLC12A6, FARP2, DNMBP, FRS2, CRYL1, PLAAT3, DST, RCOR1
Column: supp_jem.20130736_JEM_20130736_TableS2.xlsx-sig6nolsc_txt-Unnamed_267
Caption: Supplemental Material

Genes (20): GTPBP2, RDH12, VNN1, GNB5, TEAD4, CLCF1, CXADR, UTP4, PKIG, FRZB, DNMT3A, FARSA, CSRP1, SUN2, PRMT2, CCL27, CEP162, PAK1, EIF3A, CD274
Column: supp_jem.20130736_JEM_20130736_TableS2.xlsx-sig6nolsc_txt-Unnamed_268
Caption: Supplemental Material

Genes (18): DNTT, SMPDL3A, GYG1, FBRS, C7orf25, CST3, CLCNKB, EIF3G, FOXQ1, HEY1, MPZL2, SEC16B, HSD17B4, CITED4, EXOSC2, CXCR4, SRSF10, GNL1
Column: supp_jem.20130736_JEM_20130736_TableS2.xlsx-sig6nolsc_txt-Unnamed_269
Caption: Supplemental Material

Genes (21): KIFAP3, MYO1G, HABP4, IFITM3, DOCK2, EIF3D, HSD3B1, BATF, RGS19, SIDT2, FXR1, CCDC91, INTS15, CCNL1, CKAP4, CLDN11, TRMT2B, RAB26, FBXL8, GOLPH3, CSTA
Column: supp_jem.20130736_JEM_20130736_TableS2.xlsx-sig6nolsc_txt-Unnamed_270
Caption: Supplemental Material

Genes (18): RTL8C, LSM2, HSDL2, CSTB, GOT1, RHOQ, THEM6, CLDN23, HBEGF, CBARP, TFB2M, FBXO24, SPI1, EIF3C, RASSF2, MYCN, CLASP1, FYN
Column: supp_jem.20130736_JEM_20130736_TableS2.xlsx-sig6nolsc_txt-Unnamed_271
Caption: Supplemental Material

Genes (19): MPHOSPH8, CLCF1, CLDN6, DSG2, FCER1A, HCCS, SEMA7A, EIF3B, HSD17B11, FAM120AOS, FZR1, LAPTM5, PEBP1, PRKAG2, IRX2, GPD2, RNF130, CYB561, PSMD10
Column: supp_jem.20130736_JEM_20130736_TableS2.xlsx-sig6nolsc_txt-Unnamed_272
Caption: Supplemental Material

Genes (19): TLE5, FCN2, POLR3E, G3BP1, RAB11FIP1, GPI, HEG1, CLCN5, GPR65, B4GALT1, DST, CYBRD1, EIF4EBP1, HSPA14, CLDN9, SWI5, RPS6KA1, CTNNA1, RRM2B
Column: supp_jem.20130736_JEM_20130736_TableS2.xlsx-sig6nolsc_txt-Unnamed_273
Caption: Supplemental Material

Genes (18): NBR1, RHD, FGF17, DUSP22, ADGRG1, CTNNBIP1, PGAP4, LIN7A, HSPBAP1, ELAC2, SLC25A37, GABPB2, CLEC14A, RSBN1, CLDN18, CLIP2, HERC4, MAGI2
Column: supp_jem.20130736_JEM_20130736_TableS2.xlsx-sig6nolsc_txt-Unnamed_274
Caption: Supplemental Material

Genes (19): CLN6, MND1, DUSP6, FGF18, HCAR1, GLIPR2, TP53BP1, CLDN4, ELP3, CTNND1, PCP4L1, SERPINB1, NPC1, HTATIP2, RUNX2, CYP1A1, NEDD9, HERC6, ARPC5L
Column: supp_jem.20130736_JEM_20130736_TableS2.xlsx-sig6nolsc_txt-Unnamed_275
Caption: Supplemental Material

Genes (18): ADGRE2, ATXN10, BTN3A2, ARHGAP26, DVL1, TECR, CTNS, HIF1A, GAS1, CLDN7, CLPS, MECOM, CYP1B1, PIK3R3, FGF19, TOB1, AOPEP, HTR1D
Column: supp_jem.20130736_JEM_20130736_TableS2.xlsx-sig6nolsc_txt-Unnamed_276
Caption: Supplemental Material

Genes (19): MXD1, GRINA, GAS2L3, XRCC4, HIVEP2, DYNLL2, CLEC4A, ID3, CMKLR1, SMARCA2, MSANTD3, CTSW, RRP1, RIF1, TNFRSF18, ENO1, SKAP2, TTC33, FGF22
Column: supp_jem.20130736_JEM_20130736_TableS2.xlsx-sig6nolsc_txt-Unnamed_277
Caption: Supplemental Material

Genes (18): G3BP1, HK2, MYCL, PTBP2, CUL7, S100A6, FGF9, SLA2, GAS6, CLIC1, DAG1, IDH1, GRN, DYNLT3, C9orf40, SEMA7A, ENPP3, CNGB1
Column: supp_jem.20130736_JEM_20130736_TableS2.xlsx-sig6nolsc_txt-Unnamed_278
Caption: Supplemental Material

Genes (19): SGCB, PFN2, KANK4, DZIP1, SRGAP3, IFIH1, GRTP1, ENTPD1, DARS1, CNIH2, HLA-B, RASA4, FGL1, GATA2, LILRB4, PDGFA, CLN8, CUX1, CD27
Column: supp_jem.20130736_JEM_20130736_TableS2.xlsx-sig6nolsc_txt-Unnamed_279
Caption: Supplemental Material

Genes (17): CNOT2, IFIT1, ORC6, SH2D3C, DENND4C, GSS, CLSTN3, EPHA3, ITGB5, DBN1, TENT5B, EVI5, CXADR, GCLM, STAT4, HLA-C, FIBCD1
Column: supp_jem.20130736_JEM_20130736_TableS2.xlsx-sig6nolsc_txt-Unnamed_280
Caption: Supplemental Material

Genes (17): FCGRT, COL1A1, SH3BP1, ENTREP1, PMS1, ERP29, DCTD, HLA-E, EBAG9, PLEKHA2, GTF2E2, CMAS, IFIT5, RRAS, GDF15, CXCL11, GNB4
Column: supp_jem.20130736_JEM_20130736_TableS2.xlsx-sig6nolsc_txt-Unnamed_281
Caption: Supplemental Material

Genes (18): GLI1, DCTN2, ANKRA2, GTPBP2, EXOSC2, COL9A1, HLA-F, IFITM3, RABL6, FLII, EBI3, MTPAP, CDK17, SGSH, SIPA1, CXCR3, MYC, LPIN1
Column: supp_jem.20130736_JEM_20130736_TableS2.xlsx-sig6nolsc_txt-Unnamed_282
Caption: Supplemental Material

Genes (18): RNASEH2B, GUK1, CD9, DDA1, CXCR4, PPFIBP2, GMNN, CA13, SLC12A5, EBPL, EXOSC4, IGFBP3, ZNF608, HLA-G, CMTM3, RPL22, COMMD10, ZNF236
Column: supp_jem.20130736_JEM_20130736_TableS2.xlsx-sig6nolsc_txt-Unnamed_283
Caption: Supplemental Material

Genes (18): CADM1, HMGCR, CORO1B, ZFP36L1, EEF2K, ASAP1, CABLES1, GUSB, GNB1, TMEM51, DNAH7, EXOSC5, TMEM45B, KDM4C, CNIH1, CYP7B1, SLC12A6, CYB561
Column: supp_jem.20130736_JEM_20130736_TableS2.xlsx-sig6nolsc_txt-Unnamed_284
Caption: Supplemental Material

Genes (18): HSPA12B, TTC3, DDOST, CABLES2, IL10RB, SLC22A8, EXOSC7, MACROH2A1, CYP19A1, PRDM10, HMGN4, ENOX2, SAT1, ENPP4, GOLGA8A, CR1, ACOX1, CNIH3
Column: supp_jem.20130736_JEM_20130736_TableS2.xlsx-sig6nolsc_txt-Unnamed_285
Caption: Supplemental Material

Genes (17): EGFL7, DHRS3, IL1RAP, FAH, GOT1, GAS7, HNRNPD, CYP1A1, LZTFL1, SLC25A11, HCCS, ALDH7A1, COX5B, CABP7, COL27A1, CNIH4, DDX18
Column: supp_jem.20130736_JEM_20130736_TableS2.xlsx-sig6nolsc_txt-Unnamed_286
Caption: Supplemental Material

Genes (18): EHBP1, COX6B2, STK38, CABYR, DENND2C, DEAF1, ADAM9, CYP1B1, CNOT3, IL4R, UBALD1, ARHGAP5, HOMER1, ADGRG6, ENC1, SLC35A2, HCK, CLCF1
Column: supp_jem.20130736_JEM_20130736_TableS2.xlsx-sig6nolsc_txt-Unnamed_287
Caption: Supplemental Material

Genes (17): CACNA1C, SMURF2, LARGE1, EIF4A2, CPLX2, MEF2C, DEDD, IL6R, COCH, SLC5A11, TMEM185B, HPCAL1, INSL6, GPSM2, ARID5B, CYP27B1, LARP7
Column: supp_jem.20130736_JEM_20130736_TableS2.xlsx-sig6nolsc_txt-Unnamed_288
Caption: Supplemental Material

Genes (18): DGKD, COG3, TPM4, CPSF4, SNN, ADCY9, HEBP2, GRK6, DNAJC9, HPN, CYP4B1, DPF2, ELK3, FAM13A, AKAP12, SMPDL3A, IMPA2, CACNA1D
Column: supp_jem.20130736_JEM_20130736_TableS2.xlsx-sig6nolsc_txt-Unnamed_289
Caption: Supplemental Material

Genes (19): CRNKL1, COL17A1, ATIC, PIEZO1, SP100, CYP4F11, CPT1C, GRPEL1, NPR2, DGKQ, ELK4, CTSG, HRH4, CACNB3, CCNL1, DHX58, ZFP36L2, INPP4A, HES6
Column: supp_jem.20130736_JEM_20130736_TableS2.xlsx-sig6nolsc_txt-Unnamed_290
Caption: Supplemental Material

Genes (19): CLDND1, CAPN5, BOD1, IQGAP1, STAM, CCN1, CADPS2, INPP5E, GSPT1, CPXM1, DHCR7, ELMO1, TNFRSF10A, PARD3B, GRAMD1A, HPS4, COPA, HEXA, HSD17B2
Column: supp_jem.20130736_JEM_20130736_TableS2.xlsx-sig6nolsc_txt-Unnamed_291
Caption: Supplemental Material

Genes (18): GTF3C4, COPB1, TLCD3A, DAB2, CRB3, STAT3, DHPS, MITF, CALM1, MTHFR, OSTF1, HIF3A, HSD17B7, IQGAP1, MYLK, NOP56, MBNL2, ELOVL6
Column: supp_jem.20130736_JEM_20130736_TableS2.xlsx-sig6nolsc_txt-Unnamed_292
Caption: Supplemental Material

Paper: PMC3892968 (part 4 of 10)
